Paper: PMC5865807
Source: Rummagene, which extracts columns of genes from supplementary tables. Genes are given as human symbols even where the study used another organism, and not in the table's order.

Column: mmr-16-05-6041.nxml--Gene
Genes (5): TNF, GAPDH, IFNA1, TLR4, IL6
